Paper: PMC12274179
Source: Rummagene, which extracts columns of genes from supplementary tables. Genes are given as human symbols even where the study used another organism, and not in the table's order.

Column: 12672_2025_3099_MOESM1_ESM.docx-0-Acronym
Genes (25): ALYREF, CCN1, CCN2, CD274, CDK6, DOCK8, EGFR, EZH2, FGB, FGF1, IGF2BP2, KAT2B, KIF11, MDK, METTL14, NCKAP1, NOTCH1, NPC1, OTUB1, PIP5K1C, QKI, RFX5, SMAD7, UPF1, YAP1
